Gene lists read by software from the paper's tables and supplementary files (Rummagene). Names were converted to human gene symbols, whatever the organism studied; row order is not kept.

Genes (23): CREB1, CSTF2, EIF5B, G3BP1, HNRNPM, IRF7, MAP3K7, MAVS, NBR1, NFKBIA, PABPC1, PCBP2, POU2F1, PTK2, RELA, RIPK3, SSB, TAB1, TAB2, TAB3, TBP, TICAM1, UNC93B1
Column: elife-60609-supp4.xlsx-SF4C_Human_sites-Unnamed_1; elife-60609-supp3.xlsx-S4C_Human_sites-Unnamed_1
Caption: file 2. (C) Eight amino acid polyprotein cleavage motif for enteroviruses (labeled as positions P**4**)  Optimized 3Cpro cleavage motif scores for true positive, false positive and human sites within the enteroviral polyprotein and human training sets.FIMO-generated p-values and log10(p-value) represent the cleavage score at the provided matched sequence, where (A) is the optimized 3Cpro cleavage motif scores for true positive hits within enteroviral polyprotein dataset, (B) is the optimized 3Cpro cleavage motif scores for false positive hits within enteroviral polyprotein dataset where unique site matches are shown (24437), and (C) is the optimized 3Cpro cleavage motif scores for reported human cleavage sites from the Laitinen et al., 2016 dataset

Paper: PMC7857732
